Gene lists read by software from the paper's tables and supplementary files (Rummagene). Names were converted to human gene symbols, whatever the organism studied; row order is not kept.

Genes (8): CASP7, CCL4, GBP7, NMI, PARP9, PFKFB3, TRIM25, ZC3HAV1
Column: pone.0111771.pdf-2-Unnamed_0

Paper: PMC4460012
